Paper: PMC7057603
Gene lists read by software from the paper's tables and supplementary files (Rummagene). Names were converted to human gene symbols, whatever the organism studied; row order is not kept.

Column: 12920_2020_671_MOESM6_ESM.xlsx-genes-Gene
Caption: of detection (LOD) for complex variants, we focused on FLT3-ITD in DNA (Additional file **6**)  Additional file 6: Table S2. Genes targeted on the DNA and RNA panels
Genes (151): ABL1, ABL2, AFDN, ALK, AMELY, ANKRD26, ARHGAP6, ASXL1, ASXL2, ATP13A4, BCL11B, BCL2, BCL3, BCL6, BCOR, BCR, BIRC3, BRAF, CALR, CBFB, CBL, CCND1, CCND2, CCND3, CD274, CDK6, CDKN2A, CEBPA, CEBPD, CEBPE, CEBPG, CHD1, CHIC2, CIITA, CREBBP, CRLF2, CSF1R, CSF3R, CSPG4, CTLA4, DACH2, DDX41, DEK, DHX15, DMD, DNAH2, DNAH9, DNMT3A, DUSP22, EBF1, EIF4A1, EPOR, ERG, ETNK1, ETV6, EZH2, FAT1, FGFR1, FLT3, FOXP1, GATA1, GATA2, GLIS2, HRAS, ID4, IDH1, IDH2, IKZF1, IKZF2, IKZF3, IRF4, IRF8, JAK2, KAT6A, KIT, KLF2, KMT2A, KRAS, LAMA1, LRTM3, LY9, MACF1, MALT1, MECOM, MED23, MLF1, MLLT10, MPL, MRTFA, MUC1, MYC, MYH11, MYH4, NF1, NFKB2, NOTCH1, NPM1, NRAS, NTRK3, NUP214, NUP98, P2RY8, PAG1, PALLD, PAX5, PCLO, PDCD1, PDCD1LG2, PDGFRA, PDGFRB, PHF6, PICALM, PML, PRDM16, PTK2B, PTPN11, RAB31, RAD21, RARA, RBM15, RELN, ROS1, RUNX1, RUNX1T1, RYR1, SEMA6A, SETBP1, SETD2, SF3B1, SMC3, SPI1, SPOCK1, SRCAP, SRSF2, STAG2, STIL, SYNE1, TAL1, TCF3, TET2, TFG, TIMP1, TP53, TP63, TRIM24, TRRAP, TYK2, U2AF1, WT1, ZCCHC7, ZRSR2

Column: 12920_2020_671_MOESM7_ESM.xlsx-supplementalTable3-Gene_ID
Caption: by RNA sequencing. Two preB-ALL samples showed deletion of IKZF1 exons 4–6 (Additional file **7**)  Additional file 7: Table S3. Structural variants identified via RNA-ECS in primary diagnostic samples
Genes (35): ABL1, BCL11B, BCL3, BCR, CCND2, CDK6, CEBPA, CEBPG, CIITA, CSF1R, EBF1, EIF4A1, ERG, ETV6, FOXP1, IKZF1, IRF4, IRF8, JAK2, KLF2, KMT2A, MLLT10, MYC, MYH11, NF1, NFKB2, NUP98, PDGFRA, PRDM16, PTK2B, RUNX1, SETD2, TAL1, TCF3, ZCCHC7
